Paper: PMC6152083
Source: Rummagene, which extracts columns of genes from supplementary tables. Genes are given as human symbols even where the study used another organism, and not in the table's order.

Column: molecules-22-01113.nxml--Isoforms
Caption: CD36, FABP4, ACAA1, EHHADH, PEPCK, PPAR-α and PPAR-λ amplifications were as is described below (**Table 4**)  Sequences of primers used for RT-PCR analysis and PCR conditionsCycleβ-actinPPAR-αPPAR-λCD36FABP4ACAA1EHHADHPEPCK
Genes (5): CD36 FABP4 ACAA1 PCK2 EHHADH
